Paper: PMC8066321
Gene lists read by software from the paper's tables and supplementary files (Rummagene). Names were converted to human gene symbols, whatever the organism studied; row order is not kept.

Column: genes-12-00498.nxml--Nearby_Gene
Caption: selected genetic instruments were located in five genomic regions. Detailed information is shown in **Table 2**  Characteristics of SNPs for serum urea levelp-ValueTHBS3LPPADAMTS9-AS2PTGER4RSPO3POU2AF1
Genes (5): POU2AF1 THBS3 PTGER4 LPP RSPO3
